Gene lists read by software from the paper's tables and supplementary files (Rummagene). Names were converted to human gene symbols, whatever the organism studied; row order is not kept.

Genes (9): ERBB2, HRAS, NAT2, NPY, IL24, SREBF1, MRE11, NBN, EIF2AK3
Column: 12918_2018_Article_662.nxml--Gene_symbol
Caption: cancer and “Breast Carnicoma” is the most frequent label in these publications. In addition, RAD**5**  Predicted disease genes on NCBI with top 10 prediction scores and at least 10 publications in PubMed recordsIL24NAT2NBNMRE11EIF2AK3HRASNPYSREBF1ERBB2

Paper: PMC6311944
